Paper: PMC11044912
Source: Rummagene, which extracts columns of genes from supplementary tables. Genes are given as human symbols even where the study used another organism, and not in the table's order.

Column: CNR2-7-e2061-s001.docx-0-Gene
Genes (9): FGR HCK JAK2 KRAS LYN MAP2K2 MCL1 MECOM NRAS
